Paper: PMC8807054
Source: Rummagene, which extracts columns of genes from supplementary tables. Genes are given as human symbols even where the study used another organism, and not in the table's order.

Column: rsob.210240.nxml-Table_2-RT-PCR_primers
Caption: of 95°C for 15 and 60°C for 1 min. Primers used are listed in **table 2**  Primers used for reverse transcription polymerase chain reaction (RT-PCR) to assess the innate immune responsegeneIFNA2IFNB1IRF7IFIT3IFITM1IFNL2IFNL3GAPDH
Genes (8): GAPDH, IFIT3, IFITM1, IFNA2, IFNB1, IFNL2, IFNL3, IRF7
